Source: Rummagene, which extracts columns of genes from supplementary tables. Genes are given as human symbols even where the study used another organism, and not in the table's order.

Genes (27): ABO ADAMTS13 CDH13 CDKL2 FSTL4 FUT2 GLDN INPP4B ITGA9 KCNQ3 KIF5C OSBPL1A PARD3B PIK3R1 PSMF1 RGS6 RIN3 SEC14L1 SLC2A6 SVEP1 SYN3 TEK TNK2 UPK3A VAT1L VPS54 ZDHHC2
Column: 41586_2023_6893_MOESM3_ESM.xlsx-S6_dSV_GWAS_results-Unnamed_19

Genes (52): ABLIM1 ABO ACTN1 ADAMTS1 ADAMTS20 ADAMTSL1 ARHGAP35 ARHGEF4 BOLA1 CDH12 CDH23 CDH8 CHD9 CNTNAP2 COL26A1 DNAI4 EFCAB8 ERG FARP1 GALNT9 GNG4 GPLD1 GSG1L LRRK1 LYN MAP2K2 MYBPC2 NCAM2 NRP1 PARP8 RAMP1 RARB RILPL1 RPN1 RRP36 RYR3 SH3RF3 SLC10A7 SLC1A2 SLC2A12 SP4 STK39 TBC1D5 THRB TMEM156 TOLLIP TP63 TRAPPC9 USP2 USP3 WRNIP1 ZNF236
Column: 41586_2023_6893_MOESM3_ESM.xlsx-S7_vSV_GWAS_results-Unnamed_19

Paper: PMC10808065
